Paper: PMC9741350
Gene lists read by software from the paper's tables and supplementary files (Rummagene). Names were converted to human gene symbols, whatever the organism studied; row order is not kept.

Column: ijms-23-15440.nxml--Target
Caption: 16 [50,51,156,157]. Among those, several have progressed into clinical activities for multiple disease indications (**Table 3**)  Summary of PROTACs under clinical evaluation for cancer therapy. Yellow: recruiting; violet: not yet recruiting. AR: androgen receptor; BCL-xL: B-cell lymphoma-extra large; BRAF: v-raf murine sarcoma viral oncogene homolog B1; BRD: bromodomain-containing protein; BTK: Bruton’s tyrosine kinase; DLBCL: diffuse large B cell lymphoma; EGFR: epidermal growth factor receptor; ER: estrogen receptor; IND: investigational new drug; LGL: large granular lymphocyte; mCRPC: metastatic castration-resistant prostate cancer; MDM2: mouse double minute 2; NSCLC: non-small cell lung cancer; R/R: relapsed/refractory; STAT3: signal transducer and activator of transcription 3; NTRK: neurotrophic tyrosine receptor kinase; 2H2022: Second half of the year 2022ARBCL-xLBRD4BRD9BTKERSTAT3BRAFV600EEGFRL858RMDM2NTRK
Genes (8): AR, BRAF, BRD4, BRD9, BTK, EGFR, MDM2, STAT3
